Paper: PMC3081075
Gene lists read by software from the paper's tables and supplementary files (Rummagene). Names were converted to human gene symbols, whatever the organism studied; row order is not kept.

Column: main.nxml--Mutation
Genes (9): MT-ND6, MT-ND2, MT-ND5, MT-ATP6, MT-CYB, MT-ND3, MT-CO3, MT-ND4L, MT-ND4
